Paper: PMC9277771
Gene lists read by software from the paper's tables and supplementary files (Rummagene). Names were converted to human gene symbols, whatever the organism studied; row order is not kept.

Column: Table_1.docx-0-Genes
Caption: from the Tsingke Biotechnology Company (Beijing, China). The primer sequences used are listed in **Supplementary Table 1**  Click here for additional data file
Genes (10): BAD, BAK1, BAX, BBC3, BCL2, BCL2L11, BID, CASP3, GAPDH, HMGCS1
